Source: Rummagene, which extracts columns of genes from supplementary tables. Genes are given as human symbols even where the study used another organism, and not in the table's order.

Genes (5): AR, BRD9, BTK, IRAK4, STAT3
Column: etat-04-1002194.nxml--Unnamed_2
Caption: now, many PROTAC molecules are entering the early phase clinical trials as summarized in **Table 2**  Summary of clinical trials for PROTACsAREstrogen receptorBCL-XLBRD9IRAK4STAT3EGFR-L858RBTK

Paper: PMC10776596
